Paper: PMC6923881
Gene lists read by software from the paper's tables and supplementary files (Rummagene). Names were converted to human gene symbols, whatever the organism studied; row order is not kept.

Column: 12859_2019_Article_3253.nxml--Combined
Caption: values (Fig. 6) is dense near 0.5, with few negative correlation values. From Table **10**  Best-Predicted Proteins using the EnsembleH2AFY2EML2CRABP2LGALS3IFIT5NUCB2BLMHWFDC2CTPS2CAMK2D
Genes (10): ALCAM, ASS1, CD109, CMBL, CRABP2, CRAT, INPP4B, LGALS3, TUBB3, WFDC2

Column: 12859_2019_Article_3253.nxml--OVA
Caption: values (Fig. 6) is dense near 0.5, with few negative correlation values. From Table **10**  Best-Predicted Proteins using the EnsembleH2AFY2EML2CRABP2LGALS3IFIT5NUCB2BLMHWFDC2CTPS2CAMK2D
Genes (10): CRAT, FKBP5, HSPA2, KANK1, MACROH2A2, NHERF1, NUCB2, PHGDH, PREX1, STK39

Column: 12859_2019_Article_3253.nxml--Unnamed_4
Caption: values (Fig. 6) is dense near 0.5, with few negative correlation values. From Table **10**  Best-Predicted Proteins using the EnsembleH2AFY2EML2CRABP2LGALS3IFIT5NUCB2BLMHWFDC2CTPS2CAMK2D
Genes (10): ABHD14B, DHX29, GBP2, NMNAT1, OAS2, OXCT1, PLAA, QNG1, RIGI, SLC34A2

Column: 12859_2019_Article_3253.nxml--Protein_Name
Caption: values (Fig. 6) is dense near 0.5, with few negative correlation values. From Table **10**  Best-Predicted Proteins using the EnsembleH2AFY2EML2CRABP2LGALS3IFIT5NUCB2BLMHWFDC2CTPS2CAMK2D
Genes (10): BLMH, CAMK2D, CRABP2, CTPS2, EML2, IFIT5, LGALS3, MACROH2A2, NUCB2, WFDC2
